Paper: PMC9058032
Gene lists read by software from the paper's tables and supplementary files (Rummagene). Names were converted to human gene symbols, whatever the organism studied; row order is not kept.

Column: ccid-15-763.nxml--Gene_Names
Caption: 60 core target genes, the proteins they code, and their degrees are listed in **Table 2**  60 Key Targets of Ba Zhen Tang for Delaying Skin PhotoagingAKT1TP53MAPK3IL6TNFMAPK1PTGS2MYCCASP3JUNMAPK8VEGFAMMP9CATESR1IL1BEGFEGFRMAPK14FOSMMP2PTENSIRT1PPARGCASP8HIF1ABCL2L1CASP9TGFB1SOD1CDKN1ANFKBIAMMP3MMP1NOS2MAPK10NFE2L2ESR2CCNA2PPARAGSRCOL1A1BAXFASNIL1AALOX5RXRACTSDCHUKODC1BADHSF1COL3A1PIK3CGRXRBCYP1B1ACACAXDHPPARDSULT1E1
Genes (60): ACACA, AKT1, ALOX5, BAD, BAX, BCL2L1, CASP3, CASP8, CASP9, CAT, CCNA2, CDKN1A, CHUK, COL1A1, COL3A1, CTSD, CYP1B1, EGF, EGFR, ESR1, ESR2, FASN, FOS, GSR, HIF1A, HSF1, IL1A, IL1B, IL6, JUN, MAPK1, MAPK10, MAPK14, MAPK3, MAPK8, MMP1, MMP2, MMP3, MMP9, MYC, NFE2L2, NFKBIA, NOS2, ODC1, PIK3CG, PPARA, PPARD, PPARG, PTEN, PTGS2, RXRA, RXRB, SIRT1, SOD1, SULT1E1, TGFB1, TNF, TP53, VEGFA, XDH
